Paper: PMC5979938
Source: Rummagene, which extracts columns of genes from supplementary tables. Genes are given as human symbols even where the study used another organism, and not in the table's order.

Column: ijmm-42-01-0259.nxml--Gene_symbol
Caption: degrees; thus, they were deemed as the core regulatory factors (genes) (Fig. 5 and **Table II**)  Top 13 genes ranked by ABS following analysis with Gene-Rel-NetIRAK3/MMGST1CYBBFCGR1AGJB2CXCL9GNAQCTSSPPAP2BLILRB2CDC42AIF1FGF2
Genes (12): MGST1, FGF2, GJB2, AIF1, CXCL9, FCGR1A, CDC42, PLPP3, CTSS, CYBB, LILRB2, GNAQ
